Paper: PMC10827736
Source: Rummagene, which extracts columns of genes from supplementary tables. Genes are given as human symbols even where the study used another organism, and not in the table's order.

Column: 41598_2024_Article_52669.nxml-Table_1-Clone
Genes (9): CD8A, KLRB1, GFAP, CD4, CD14, CD19, PTPRC, CD69, NCAM1
